Gene lists read by software from the paper's tables and supplementary files (Rummagene). Names were converted to human gene symbols, whatever the organism studied; row order is not kept.

Genes (6): ATP2B4, FOXJ2, MDGA2, PRDM15, PZP, SIPA1L2
Column: pone.0104790.pdf-0-Symbol

Paper: PMC4132067
